Paper: PMC10259375
Gene lists read by software from the paper's tables and supplementary files (Rummagene). Names were converted to human gene symbols, whatever the organism studied; row order is not kept.

Column: elife-84088-fig6-data3.xls-Results-Unnamed_4
Caption: Raw data used to create Figure 6G
Genes (5): CCL2, CXCL2, IL1B, CXCL8, IL6

Column: elife-84088-supp2.xlsx-Sheet1-Target
Caption: subsequent testing. The efficiencies of the selected primer set for each gene were determined (**Supplementary file 2**)  Rabbit-specific primers used for qPCR
Genes (10): TCEAL1, SRP14, MMP9, TIMP1, CXCL2, HPRT1, IL6, CCL2, SDHA, TIMP2

Column: elife-84088-fig4-data1.xlsx-Panel_H-Unnamed_11; elife-84088-fig4-data1.xlsx-Panel_H-Unnamed_23; elife-84088-fig4-data1.xlsx-Panel_H-Unnamed_31; elife-84088-fig4-data1.xlsx-Panel_H-2_-ddCT_Relative_Expression; elife-84088-fig4-data1.xlsx-Panel_H-Log2_FC; and 1 more
Caption: Raw data used to create Figure 4.Tabs contain data corresponding to panel A, panels E and F, panels E and G, and panel H, respectively
Genes (13): MMP3, CXCL2, CXCL1, TIMP1, IL6, TCEAL1, TIMP2, PINK1, TGFB1, CCL2, TIMP3, MMP9, MMP1
